Source: Rummagene, which extracts columns of genes from supplementary tables. Genes are given as human symbols even where the study used another organism, and not in the table's order.

Genes (305): GSTP1, TUBB, RPS5, HNRNPC, YBX3, DNAJC10, CAVIN1, CTSA, PSIP1, HSPA8, TUFM, LANCL1, RPL3, CKAP4, FLNA, GGCT, TPI1, SRSF2, FBXO42, PABPC4, GTF2F1, NSRP1, HSPB1, PDIA5, HNRNPA3, RPS13, TCOF1, SRPRB, HNRNPA0, PPIB, SF3A1, GTF2I, CCDC124, LMNA, MAN1B1, AHNAK, HNRNPAB, RPL13, TMCO1, TFG, RBMX, SPRR2E, G3BP1, ENO1, MAGT1, A2ML1, HNRNPUL1, PPIA, PES1, RPL18, TOMM20, CSTB, NONO, KIF11, RPL27A, ATAD3B, HNRNPD, PRKAR1A, EIF2S2, SYNCRIP, CCDC47, DDX1, PKM, RPL22, RPL24, H1-3, CDSN, RACK1, HNRNPK, AIMP1, LUC7L2, TAF15, PUF60, RPL35, HRNR, RPL31, HNRNPU, RPL15, NUDT21, RPL14, GRN, PRDX1, MYH9, NACA, GLUL, YWHAZ, EIF2S3, SNRNP70, PARP1, HSPA9, DDX17, DEK, TUBA1B, CPNE1, LRRC59, FUS, CPSF7, FRG1, SRP9, RBM25, RPLP0, APOC3, CSN1S1, PABPC1, PTMA, DNAJC21, ARHGEF2, SLC25A6, HNRNPA2B1, ATP5F1C, RPN1, BUB3, RPL17, FAM120A, RPS4X, MFAP1, FLG2, LOC102724594, IQGAP1, MYL6, ACTB, ABCF1, RPL12, KIF2A, PSAPL1, RPL18A, S100A9, SND1, RPS18, RPS19, CLPTM1L, EWSR1, DSC1, SUPT16H, RPS6, RPS12, CPSF6, SERPINB8, S100A7, RPS25, WBP11, RPL7, ALB, RPLP1, HNRNPH1, TGM3, S100P, CPT1A, DCD, HNRNPA1, SF3B3, RPS14, RPS3, HNRNPH3, HSP90AB1, YTHDF3, GLG1, NCCRP1, HNRNPH2, SBSN, SSRP1, CALML5, RPL23A, KTN1, CKB, RPS27A, NUCLEOLIN, POF1B, EIF5B, SERPINB12, TRIM21, CTSD, SRP72, GULP1, RPL35A, RBM14, DDX3X, KANK2, GSDMA, ANXA1, CLU, G3BP2, S100A6, PRDX2, SLC25A11, RPL27, HSPD1, PIP, TUBB4B, RPL6, HSPA5, HSPA1A, FAM32A, SF3B2, CSN2, XRCC6, DDX5, XRCC5, SNRPB, ELAVL1, RBM3, MTDH, CSNK2A3, RPL26L1, CDC42BPA, JUP, ANXA2, RPL7A, ALDOA, SRSF1, BAIAP2L1, SPRR1B, GTF2F2, DHX9, RPS29, APOD, SNRPC, RPS23, LYZ, DSG1, SF3B1, SERPINB3, KLHDC10, RPS8, SFPQ, RPL10A, SUB1, ATP5F1A, NSUN2, RPS11, CFL1, RPLP2, HDGFL2, KCTD5, LCN1, FABP5, RPL10, RPS20, RPL4, RPS3A, CSNK2B, MYOF, SF3B4, BCAP31, PCMT1, NPM1, EIF2S1, SF3A3, LDHA, CAPRIN1, SMU1, RPS16, SNRPD3, TMPO, RPL19, SLC3A2, SEC62, NMT1, RPL8, HNRNPDL, AZGP1, GAPDH, S100A8, SPRR2G, H2BC18, DAZAP1, STK38, RPS15A, TXN, CPNE3, RPL13A, TGM1, KPRP, RPS2, ATP5PO, SLC25A3, RBIS, EIF5, IK, OTUB2, RPL11, UBTF, YBX1, EEF1A1, LCN2, SLC25A5, RPL38, KPLCE, ZC3HAV1, PCBP1, RPL29, HNRNPM, CSTA, TXLNA, TECR, RPS10, SHROOM3, RPS7, U2AF2, RPS9, SNRPA, DDX46, RPS28, CASP14, SSBP1
Column: ppat.1008548.s007.xlsx-SQ_P091_SIMINF20_v234_noNORM_PR-Unnamed_2
Caption: anti-FLAG-tag antibodies and co-immunoprecipitating host proteins were identified by mass spectrometry (Fig 4A and **S1 Table**)  List of proteins identified by Mass spectrometry.(XLSX)  Click here for additional data file

Paper: PMC7842960
